Paper: PMC7572916
Source: Rummagene, which extracts columns of genes from supplementary tables. Genes are given as human symbols even where the study used another organism, and not in the table's order.

Column: mmc5.xlsx-1_Prevalence-RGS; mmc5.xlsx-1000_Genomes-RGS; mmc5.xlsx-1000_Genomes-ENSG
Caption: the data on MVs within all of the canonical RGS proteins in 141,456 individuals (**Data S3**)  Data S3. Missense Variations of RGS Proteins in the Human Population, Related to Figure 7
Genes (20): RGS1, RGS10, RGS11, RGS12, RGS13, RGS14, RGS16, RGS17, RGS18, RGS19, RGS2, RGS20, RGS21, RGS3, RGS4, RGS5, RGS6, RGS7, RGS8, RGS9

Column: mmc5.xlsx-gnomAD-Unnamed_1; mmc5.xlsx-gnomAD_Unique-Unnamed_1
Caption: the data on MVs within all of the canonical RGS proteins in 141,456 individuals (**Data S3**)  Data S3. Missense Variations of RGS Proteins in the Human Population, Related to Figure 7
Genes (21): PITX2, RGS1, RGS10, RGS11, RGS12, RGS13, RGS14, RGS16, RGS17, RGS18, RGS19, RGS2, RGS20, RGS21, RGS3, RGS4, RGS5, RGS6, RGS7, RGS8, RGS9
